Paper: PMC5242433 (part 1 of 2)
Source: Rummagene, which extracts columns of genes from supplementary tables. Genes are given as human symbols even where the study used another organism, and not in the table's order.

Column: pone.0167488.s010.xlsx-s9_bcl_d1-Ensembl_Gene_ID; pone.0167488.s010.xlsx-s9_bcl_d1-Ensembl_Gene_Name
Caption: **S9 Table**  Combination of genes differentiating between seroprotection status (HAI ≥ 1:40 vs. HAI < 1:40).Sorted by descending logistic regression coefficient. Gene model summaries and annotations are based on Ensembl Version 63 (June 2011).(XLSX)  Click here for additional data file
Genes (20): SMTNL1, IRF1, GBP2, FRMD3, GBP1, TRIM69, CEND1, HES1, EXD1, ACTN1, APOL6, LYZ, INPP1, CAMSAP2, TYROBP, GBP4, PLEKHG3, CMPK2, FCGR3A, STAT1

Column: pone.0167488.s010.xlsx-s9_dnc_d1-Ensembl_Gene_ID; pone.0167488.s010.xlsx-s9_dnc_d1-Ensembl_Gene_Name
Genes (14): NLRC5, DYSF, PIM1, CFB, IRF1, CEACAM21, FRMD3, PARP9, AIM2, VRK2, GBP2, GBP1, LHFPL2, STAT1

Column: pone.0167488.s010.xlsx-s9_mnc_d1-Ensembl_Gene_ID; pone.0167488.s010.xlsx-s9_mnc_d1-Ensembl_Gene_Name
Genes (30): GSTM2, SLC39A8, H2BC18, MAP4K1, APOBEC3G, ACSL1, COL9A2, IL15RA, ANKRD22, PRICKLE1, IGSF10, CIROZ, VSIG2, C21orf58, IFITM2, DYSF, HP, RAB44, FCGR1A, LMNA, GNG10, FPR2, WFS1, RPS6KA2, STAT1, ADARB1, ABCC3, DTNA, MVP, PIM1

Column: pone.0167488.s010.xlsx-s9_neu_d1-Ensembl_Gene_ID
Genes (22): NLRC5, FCGR1A, FERRY3, APOL6, CETP, THOC7, RNF31, STAT1, C19orf12, MISP3, FBXO6, GBP3, PARP9, SIAH2, LOXHD1, ETV7, GSTK1, CASP1, IRF9, IRF1, EPSTI1, REC8

Column: pone.0167488.s010.xlsx-s9_neu_d1-Ensembl_Gene_Name
Genes (22): GSTK1, IRF9, FBXO6, ETV7, TMEM272, SIAH2, FCGR1A, FERRY3, IRF1, RNF31, NLRC5, REC8, C19orf12, PARP9, CASP1, STAT1, THOC7, CETP, GBP3, LOXHD1, APOL6, EPSTI1

Column: pone.0167488.s010.xlsx-s9_nkc_d1-Ensembl_Gene_ID; pone.0167488.s010.xlsx-s9_nkc_d1-Ensembl_Gene_Name
Genes (9): EPSTI1, SCAMP5, GBP1, IRF9, IPO4, ETV7, PARP9, STAT1, IRF1

Column: pone.0167488.s010.xlsx-s9_tcl_d1-Ensembl_Gene_ID
Genes (13): SAMD4A, EPSTI1, ICAM1, SOCS3, GBP1, PARP9, MZB1, RGS1, BCL3, STAT1, CIMAP1B, IRF1, IRF9

Column: pone.0167488.s010.xlsx-s9_tcl_d1-Ensembl_Gene_Name
Genes (12): STAT1, SOCS3, ICAM1, CIMAP1B, EPSTI1, GBP1, IRF9, BCL3, IRF1, SAMD4A, PARP9, RGS1

Column: pone.0167488.s005.xlsx-s4_bcl_d1-Ensembl_Gene_ID; pone.0167488.s005.xlsx-s4_bcl_d1-Ensembl_Gene_Name
Caption: **S4 Table**  Significantly differentially expressed genes (RNA-Seq, SV-AS03 vs. SV-PBS).Genes are sorted by descending likelihood ratio statistic. Gene model summaries and annotations are based on Ensembl Version 63 (June 2011).(XLSX)  Click here for additional data file
Genes (14): HAPLN3, INPP1, UBE2L6, STAT1, FBXO6, PARP9, IRF1, GBP2, GBP4, EPSTI1, GBP1, APOL6, TRIM69, GBP5

Column: pone.0167488.s005.xlsx-s4_dnc_d1-Ensembl_Gene_ID
Genes (185): ATF3, PLEKHH1, CEBPA, SLC5A10, TMPRSS3, ZBP1, SLC28A3, CEACAM21, FOXO6, CSGALNACT1, TYMP, ASAP2, IRF7, S100A8, SAMD4A, USP18, FFAR2, LAP3, RUFY4, STOM, GBP5, OAS3, C1QC, NOTCH3, SMTNL1, SLC31A2, MAP2K6, MT2A, ZNF443, CFB, RASL10A, APOL2, GBP3, ZNF704, APOL1, IDO1, IL1R2, SMAD6, HAPLN3, LRP3, PRRT2, CBX2, PPP1R3G, EID3, AIM2, GBP4, APOL4, CD38, KIAA0040, IFI44, PTGDR2, FRMD3, EPSTI1, PIM1, MSR1, PSMB9, FCRL5, C1QB, PSME2, TAP1, FIBCD1, SLC12A8, ANGPT1, ARMH1, EGR3, ADAM19, IFIT3, EIF4E3, LHFPL2, PDGFC, PFKP, RNF213, NCF1, TBATA, LGALS3BP, CUL1, SLAMF7, AMIGO2, BATF2, SAMD9L, NEXN, NGFR, TFEC, APOL6, ANKRD22, NLRC5, ACY3, LKAAEAR1, ETV7, GBP2, SUCNR1, CCR1, STAT1, IRF1, PITPNM2, PLAC8, WARS1, VAMP5, TGM2, C2, CD226, RANBP17, ADGRD1, LDLR, DLL1, ISG20, ENPP2, CDK5R1, MUC1, IL1R1, MYO7B, TNFSF10, SERPING1, TIFA, XAF1, ALDH1A1, XKR8, IFITM1, CD274, MYO10, PLAAT4, KREMEN1, FCRL6, FCGR1A, CD7, UBE2L6, RPH3A, ISG15, BMERB1, IFI6, STAB1, CMPK2, IFIT2, KLHDC7B, FBXO6, CASP7, L3MBTL4, DDX60, PLCXD2, SLC2A3, SLAMF8, SOX12, BATF, C5orf58, GAS6, GPRC5B, SOCS3, TAP2, CXCL10, HERC5, LMNB1, CIMAP1B, DTX3L, TNNT3, CDCP1, SDC3, CACNA1A, SIGLEC11, RHOBTB3, PARP9, STAMBPL1, FAM167A, AANAT, SLC6A12, IFI44L, APOL3, CES3, MCEMP1, MN1, OLIG1, RASGRP3, DYSF, PLSCR1, CCND1, PTK2, AK4, GBP1, IGFBP6, IFI35, IFIT1, CD40, HLX, PARP14, EXOC3L1, SIGLEC16

Column: pone.0167488.s005.xlsx-s4_dnc_d1-Ensembl_Gene_Name
Genes (186): FCRL5, RASL10A, CEACAM21, ASAP2, GBP3, PPP1R3G, GBP1, LGALS3BP, MYO10, PRRT2, DDX60, SOX12, IL1R2, VAMP5, IFI44, PLAC8, CD274, MSR1, RANBP17, CCR1, CBX2, FOXO6, TGM2, PFKP, FBXO6, CFB, PLEKHH1, IFI6, CXCL10, SLAMF7, SMAD6, GPRC5B, TNNT3, DYSF, RPH3A, STOM, TAP2, MYO7B, LRP3, TYMP, NLRC5, IFIT2, ISG20, IFIT3, SAMD9L, SERPING1, PARP14, UBE2L6, NOTCH3, IDO1, LHFPL2, RUFY4, SLC5A10, ENPP2, RNF213, EXOC3L1, CD7, PLAAT4, CSGALNACT1, APOL4, SLC28A3, SLC2A3, FCGR1A, PLCXD2, CCND1, BATF2, ATF3, SUCNR1, LDLR, DLL1, TAP1, CDK5R1, FFAR2, C5orf58, KREMEN1, STAB1, PITPNM2, IL1R1, TBATA, S100A8, WARS1, PSME2, SIGLEC11, L3MBTL4, RHOBTB3, STAMBPL1, SCO2, OAS3, FIBCD1, CD38, SAMD4A, C1QB, ISG15, SDC3, PTGDR2, XAF1, PDGFC, AANAT, APOL2, ANGPT1, CEBPA, SLC6A12, BATF, GBP2, EIF4E3, FAM167A, KLHDC7B, OLIG1, HLX, CES3, IFI44L, ZNF443, CD226, SLAMF8, AMIGO2, SOCS3, MN1, APOL1, SIGLEC16, IFIT1, HERC5, ADGRD1, EID3, SLC12A8, IFITM1, BMERB1, STAT1, APOL6, ANKRD22, NGFR, IRF7, CDCP1, C1QC, GAS6, ALDH1A1, ETV7, AK4, AIM2, ZBP1, CASP7, GBP5, PLSCR1, ARMH1, ZNF704, NCF1, EGR3, HAPLN3, MT2A, C2, CUL1, CACNA1A, GBP4, MAP2K6, EPSTI1, LMNB1, USP18, IGFBP6, LAP3, CIMAP1B, TFEC, DTX3L, MCEMP1, PSMB9, XKR8, MUC1, KIAA0040, PIM1, CMPK2, APOL3, NEXN, IFI35, PTK2, TNFSF10, TMPRSS3, FCRL6, LKAAEAR1, IRF1, TIFA, PARP9, CD40, SLC31A2, FRMD3, SMTNL1, RASGRP3, ACY3, ADAM19

Column: pone.0167488.s005.xlsx-s4_dnc_d3-Ensembl_Gene_ID; pone.0167488.s005.xlsx-s4_dnc_d3-Ensembl_Gene_Name
Genes (11): SERPING1, NCF1, LGALS3BP, MARCO, AIM2, ALDH1A1, TCN2, CCR1, ZNF704, SDC3, SIGLEC1

Column: pone.0167488.s005.xlsx-s4_mnc_d1-Ensembl_Gene_ID
Genes (320): OAS2, B4GAT1, NAMPT, H2BC18, PDE7B, PROS1, SERPING1, PLAC8, HLA-DOB, CDCA7, MVP, GPC2, SLAMF7, XKR8, CYP4F22, DUSP5, KCNJ15, CIMAP1B, BCL2A1, FCER1A, FPR2, HSD17B8, ADGRV1, MAP3K7CL, NR1D1, FCGR2B, IFIT1, VRK2, CLU, NLRC5, NDRG2, NR3C2, CD200R1, LIMK2, SYT17, IDO1, PML, PITPNM2, IFI35, DES, CD9, HSPA6, PRDM11, WARS1, DYSF, CLEC17A, SRGAP3, GBP2, CD40, FBXO24, SAMD9L, FANCL, PRR5L, APOL4, SLC39A8, RGL1, HELZ2, PSME2, TAP1, DDX60, APOL2, PLSCR1, FAM20A, FRMD3, LPL, IFITM3, ESAM, ZBP1, GBP4, PARP14, ORC6, JAK3, ITGA7, STAMBPL1, GFRA2, KCNJ14, METAP1D, SLAMF8, APOL6, NT5DC3, OASL, MCM2, HIC1, GBP3, SEMA6B, GSTM2, ICAM4, KIFC3, RPS6KA2, FHAD1, APOBEC3B, MT2A, AMIGO2, BATF2, UBE2L6, SIDT1, IGF2BP3, WFS1, DBP, HTR7, APBA1, CDK5R1, ASPHD2, PTGFR, CKB, MAP4K1, DOC2A, PIM1, ISG15, SOX12, IL15RA, NCF1, TIFA, FCRL6, APOBEC3F, SP140, EPHB3, NMI, KLHL30, ARID5B, PARP9, CAVIN3, SPSB1, FILIP1L, MROH7, CLMB, IFI44, SPNS3, CXCL10, FZD3, MX1, RASL11A, FAM89A, KREMEN1, TNFSF10, CALHM6, P2RY12, OAS3, CROCC2, CD1E, RHOBTB3, ANKS6, AFF3, SNAI1, SAMD4A, BRCA2, PLAC9, CD38, ANKRD22, DTNA, VAMP5, KLHDC7B, BMAL2, APOL1, CENPV, TTC9, ABHD14A, HAPLN3, PSTPIP2, IL31RA, ENPP2, APOBEC3G, PRICKLE1, STAT1, CIROZ, LILRB1, CASP5, XAF1, SAMD9, MYOF, CETP, PSMB9, FBXL16, CASS4, GPR84, GNG10, OPTN, SLC6A12, CFB, GLS, CUL1, HSD3B7, TRAF4, CD2, APOL3, EXOC3L1, TYMP, MEX3B, VSIG2, SDC3, TRANK1, LDLR, IFITM1, C2, SMTNL1, CRIP3, PFKFB3, ANXA9, ADAT2, CD7, FCGR1A, ASAP2, AZU1, GCH1, PPARGC1A, HSPG2, STOM, TCN2, FAM241A, PLIN5, HSPA12B, CCL2, SEPTIN14, HP, NEXN, ADGRD1, LMTK2, OLIG1, IL12RB1, PLAAT4, CASP7, AVPI1, QPRT, SEPTIN4, IFIT5, MUC1, LMNA, PIK3IP1, HIVEP2, COLEC12, AQP9, FBXO6, IL27, KLF12, LGALS3BP, RTP4, STARD13, EPSTI1, ATP1B2, CBLN3, ADM, C3orf18, TNFAIP6, CDHR5, CD2AP, SPOCK1, COL9A2, CTSF, GBP1, LRRCC1, ADARB1, NPPA, RSAD2, CD69, NEGR1, SOCS3, LMNB1, GAS6, XRN1, CAMK2D, PMEPA1, IFIT2, DTX3L, VPS9D1, PRSS21, PLD4, MELTF, ADCY3, PCED1B, ATF5, ZNF519, SECTM1, ITGA9, ADAMTS10, ERAP2, PRRT4, TNXB, IFI44L, IRF1, RAB20, FFAR2, PRRT2, ETV7, AANAT, IFIT3, IL1R1, ISG20, MYB, RIMKLB, C21orf58, SPAG17, TAP2, LAP3, SERPINF1, GATM, STAT2, RNF213, KRT80, ACSL1, GBP5, APOBEC3A, TARBP1, CTSL, CMPK2, CD274, RNF208, ALOX15B, FZD5, HERC5, PTX3, IRF7, DNM1, STX11, PLEKHG6, TGM2, PGAP1, LGI4, AIM2, CDCP1, ABCA9

Column: pone.0167488.s005.xlsx-s4_mnc_d1-Ensembl_Gene_Name
Genes (323): PRR5L, LMNB1, FZD5, LRRCC1, LGI4, SECTM1, ANKRD22, IFI44L, IDO1, FAM241A, CIROZ, JAK3, PLAC8, OPTN, ATP1B2, NPPA, CD38, ADAMTS10, ERAP2, PITPNM2, ANXA9, SNAI1, BATF2, APOL2, ETV7, HERC5, PTGFR, EXOC3L1, GCH1, DYSF, PPARGC1A, CALHM6, PFKFB3, DES, HSPA12B, PLSCR1, PIM1, GBP5, BCL2A1, FCGR2B, PRRT4, EPSTI1, LDLR, DBP, APOBEC3B, TYMP, TRANK1, STAT2, SPNS3, TGM2, APOBEC3G, SP140, FRMD3, NR3C2, FBXL16, PROS1, IL12RB1, AIM2, IGF2BP3, GPC2, CMPK2, GNG10, SRGAP3, ITGA9, CTSF, WFS1, MEX3B, MAP4K1, RAB20, TAP2, MYOF, MT2A, ATF5, ENPP2, VSIG2, APOBEC3F, PRDM11, CD1E, IL15RA, CKB, FCRL6, GFRA2, SDC3, CAVIN3, PLEKHG6, SPSB1, KCNJ14, FBXO6, PARP9, AZU1, SLAMF7, CTSL, DUSP5, TRAF4, LILRB1, ALOX15B, FAM20A, METAP1D, XAF1, TNFAIP6, DTX3L, EPHB3, GPR84, SAMD4A, RASL11A, PSMB9, LMTK2, STAMBPL1, LPL, HIC1, SEPTIN14, PGAP1, CDCP1, ADM, IFIT3, ABCA9, PSTPIP2, APOBEC3A, PCED1B, CETP, CCL2, TNFSF10, SOCS3, ZNF519, GATM, IFI35, RNF208, FANCL, HTR7, FFAR2, HSPA6, IRF1, KREMEN1, ORC6, SMTNL1, CD274, SIDT1, KIFC3, NMI, WARS1, APOL4, PIK3IP1, LMNA, SEMA6B, PARP14, PDE7B, VAMP5, HSD17B8, OAS3, APBA1, PMEPA1, FAM89A, PLAC9, HAPLN3, MVP, PCGF2, CD2, PLAAT4, GBP1, HIVEP2, NDRG2, HSPG2, FBXO24, MYB, RNF213, FHAD1, SPOCK1, IFIT2, OLIG1, PML, ADGRV1, STARD13, IFIT5, ASPHD2, SLC6A12, SPAG17, HSD3B7, KLHDC7B, SAMD9L, CFB, ISG15, AVPI1, COL9A2, SOX12, SEPTIN4, BRCA2, CD69, APOL6, NR1D1, CD40, C3orf18, FCER1A, UBE2L6, P2RY12, LAP3, TCN2, MROH7, ZBP1, AANAT, COLEC12, QPRT, APOL1, CASP7, SOD2, XKR8, ESAM, IFITM1, MELTF, APOL3, VRK2, CDK5R1, NT5DC3, NCF1, KLHL30, MUC1, KLF12, ARID5B, DOC2A, PLIN5, MAP3K7CL, NLRC5, GAS6, AFF3, CLU, CASS4, NEXN, VPS9D1, CLMB, AMIGO2, ADARB1, MCM2, TTC9, ASAP2, STOM, CUL1, AQP9, LIMK2, ISG20, IFI44, SAMD9, ICAM4, CENPV, RPS6KA2, SLC39A8, LGALS3BP, IRF7, SERPING1, TAP1, SCO2, CIMAP1B, HP, ANKS6, C21orf58, PRRT2, GBP3, DDX60, RIMKLB, FPR2, ABHD14A, GSTM2, OAS2, CXCL10, SERPINF1, NEGR1, OXR1, IFITM3, ADGRD1, H2BC18, RGL1, MX1, NAMPT, XRN1, IL1R1, CDCA7, PRSS21, KCNJ15, DTNA, STX11, HLA-DOB, CD7, TIFA, GBP2, IFIT1, CD2AP, C2, DNM1, GLS, IL31RA, OASL, ADAT2, FCGR2C, SYT17, SLAMF8, PLD4, RSAD2, CD200R1, TNXB, CLEC17A, CBLN3, ADCY3, FCGBP, BMAL2, CDHR5, CRIP3, TARBP1, PSME2, PTX3, RHOBTB3, ACSL1, CYP4F22, KRT80, STAT1, FZD3, FILIP1L, CAMK2D, RTP4, PRICKLE1, CD9, FCGR1A, IL27, ITGA7, CASP5, GBP4

Column: pone.0167488.s005.xlsx-s4_neu_d1-Ensembl_Gene_ID
Genes (492): XYLT2, RNF125, CGAS, ZNF697, ACO1, SIAH2, VAMP5, APOBEC3G, ATG4C, ITPRIPL2, ACBD6, APOBEC3D, AGPAT3, KBTBD11, POLB, SYNE3, DTNBP1, CD69, ATP10D, EHMT2, SLAMF7, MDK, HLA-DQB1, DDX60L, TRIM22, KPTN, DRC4, CACNA1A, TFEC, PCK2, IRF7, DDX28, SLFN5, BAK1, SAMD1, OAS3, ADRB2, IFIH1, KLHDC7B, RANGAP1, IKZF4, AIM2, NASP, MIF4GD, FLYWCH1, C3AR1, DRC8, PSTPIP2, PUS7, XRN1, EZH2, CD59, VRK2, TRAPPC2L, SLC26A8, PLSCR2, REX1BD, TLR5, LMTK2, MVB12B, CD2AP, TEX2, RHBDF2, CTRL, TNFAIP6, LY6E, NRROS, PARP12, TRIM69, VPS9D1, OAS1, RSPH9, ANKRD22, MT2A, HLA-DRB1, AFF1, CETP, TBC1D8, ABHD12, CD101, IFI6, ARHGAP5, ICMT, NAA15, TRIM5, RHOH, MSRB2, HDAC11, C5, TYMP, FCGR1A, CISH, GSDMD, TARS1, H2AX, TPP2, SEPHS2, LIPA, ZNF496, SSB, KDSR, OASL, WDR86, DOCK4, PCGF5, TSPAN17, ACACB, PLCB1, ZCCHC2, CD7, RCVRN, PHACTR1, GSTO1, PRR5L, MED12L, PRRG4, FADS2, SYTL3, HELB, TAB1, CALHM6, RAB20, KCNJ15, PLSCR1, ERI1, RTP4, PPM1K, ATR, APOBEC3C, IFI35, RFX5, SCCPDH, ERAP2, GIMAP1, OSBPL5, ISG15, PSMB8, RIPK2, C19orf12, CTSA, LAMP3, EPG5, GRAMD1B, RILP, SPINT1, SAMD9L, PSMB10, IGSF23, PLCB3, CIITA, MX1, PRIMPOL, MOV10, PML, SERPING1, PI4K2B, LLGL2, ZC3H7B, RNF144A, ARL2, MICB, ATF3, P2RY14, SRBD1, PPM1H, AANAT, NLRC5, SH3PXD2A, ALDOC, CNTRL, SNX20, SEMA6C, PUS3, ISG20, IL15RA, PCED1B, STX17, HEATR3, SMYD3, SLC25A28, APOL4, NUP205, MAT2A, HLA-DRA, LOXL1, CRTC3, NDUFA9, HLA-DMA, ABTB3, TMEM268, FERRY3, UBE2L6, STAT2, SPTSSA, MICALL1, FRMD3, ANXA3, SLK, SECTM1, SHISA4, RNF43, DENND1A, TRAFD1, OLIG1, MISP3, SEPTIN4, ENTPD6, BIK, UBR1, UPB1, SMCO4, PDK4, HLA-DRB5, EIF4G3, SP140, ATP1B3, DEXI, SPATS2L, SLC25A22, GBP5, RASGRP3, SPNS2, KLF5, ADAM15, CASP7, FAM135A, CASZ1, CD22, CD274, KIF24, KLF4, DCST1, GPR65, STK3, CMC2, OAS2, SERPINB6, GADD45G, IL12RB1, STAT1, REC8, ARPIN, PPP2R5B, RNF213, USP42, GYPC, APOL1, DNPEP, IFITM1, C22orf23, NRN1, GRINA, IFIT5, TMEM62, RUBCNL, CXCL8, EPN2, CPNE5, THRA, RMI2, DUSP5, RNASEH2B, TAP1, BATF2, LOC124904411, PAN2, STX11, LIMK1, EIF2AK2, TARBP1, PIK3AP1, GBP6, NOD2, FCMR, ECHS1, LACTB, CIMAP1B, FBXO6, MVB12A, IRF1, MROH1, EIF4EBP1, PARP14, EMC9, AP1AR, KARS1, CCND2, SLC25A40, DDX60, DHX58, FCRL2, FDXR, ZMYND10, STOML1, CNDP2, EEIG2, GBP2, GBP3, IFIT1, CD9, FANCA, FRMD4B, NUCB1, DDIAS, PDE4B, VPS13C, CMTR1, SORT1, TLDC2, NPC2, MAFF, C4BPA, FAM241A, GLS, TAP2, IFI44L, NOL10, SLC43A3, GALM, RELL1, SMTNL1, PDCD1LG2, SCRN1, PSME2, TTC39B, DGKG, NCOA7, TIFA, KIAA0930, EPB41L5, SOX13, DTX3L, IRAK2, BPNT1, NOD1, GSTK1, DDX51, CHST13, LAP3, GIMAP2, WDFY1, H2BC18, CARD16, DTX4, ETV7, IFIT2, MATCAP1, GPR162, TRIM38, APOLD1, EXOC3L1, HERC6, TMEM229B, ARHGEF4, TMSB10, SERPINB9, CXCL6, WARS1, HIVEP3, CREG1, IRF2BP2, DNAJC1, HLA-DOB, BST2, HLA-DMB, RFLNB, LHFPL2, DDX21, ASPHD2, STAMBPL1, ICAM1, TRIM21, FANCL, BPI, IRF9, STOM, RIGI, ACSL5, TSPAN13, ANXA2R, PARP11, GBP4, NT5C3A, HEBP1, BRCA2, PAQR4, CD74, HMOX1, FLT3LG, PNKD, RBCK1, CCRL2, IFI16, IER5L, SCARF1, KIT, WHRN, PPFIA4, MEAF6, BTN3A3, ERLIN1, TNFSF13B, RSAD2, PARP10, N4BP2L1, SNRNP25, ANO6, IL18R1, CMPK2, SELENOI, HERC5, XYLT1, MXI1, GADD45B, ARMH1, IGFLR1, CEP85L, IDO1, ABCC5, VWF, IFIT3, HELZ2, BTLA, FLT1, STN1, PSME1, XAF1, CNIH4, IFI44, TRIM6, ZBP1, ANGPT4, NAPA, ZC3HAV1, LPCAT4, CX3CR1, SOCS1, GRIP1, BLOC1S6, CREB3L2, GBP1, CACNA1E, MTHFD2, APOL2, LPCAT2, SAMHD1, VAT1, FCER2, KREMEN1, RASA3, GCH1, SLC25A36, IFITM3, FAM111A, PLAAT4, EPSTI1, ANGPT1, LIPM, USP30, PARP9, MAST4, PSMB9, TIMM10, BATF, SESTD1, IFT56, IGF2BP3, NUB1, TESC, CEACAM1, MITD1, APOL3, APOBEC3F, RHOC, SPHK1, FZD5, CASP5, MR1, FLVCR2, POLR3K, MRPL44, RBM43, SPP1, IFI30, TEF, CTNNBIP1, HOMER3, APOL6, CAPNS2, CLMB, ID3, CFAP410

Column: pone.0167488.s005.xlsx-s4_neu_d1-Ensembl_Gene_Name
Genes (490): ICAM1, DDX21, EZH2, SSB, DTX4, FCRL2, IFITM3, MT2A, KLF5, LAP3, SYTL3, DENND1A, ID3, PPM1H, KLF4, MTHFD2, EPB41L5, DDX51, CETP, HLA-DRA, CRTC3, APOL4, FZD5, SPP1, CREG1, EIF4G3, PPFIA4, SLC25A40, ARHGAP5, TNFSF13B, GALM, FCGR1A, SESTD1, MITD1, ENTPD6, ACSL5, RNF125, ADAM15, TTC39B, UPB1, SEMA6C, MIF4GD, CARD16, IFT56, STAT1, TPP2, DNPEP, TRIM38, CEACAM1, SLC25A22, IRF2BP2, SORT1, RHOH, CACNA1A, TRIM21, PUS7, H2BC18, KCNJ15, RELL1, NUCB1, MX1, PARP11, IFI6, TMEM229B, MED12L, LHFPL2, SPTSSA, RILP, STAT2, ANXA3, TNFAIP6, PARP12, CMPK2, CX3CR1, LPCAT4, NRROS, IFI44L, TEF, CD274, CAPNS2, UBE2L6, HMOX1, PML, LIPM, DGKG, ZNF496, NCOA7, LIPA, THRA, RBM43, ERLIN1, FCER2, HLA-DOB, ATP1B3, ERAP2, NDUFA9, NAA15, IFIT5, PAQR4, PPP2R5B, PI4K2B, RFX5, GYPC, PAN2, CREB3L2, HIVEP3, ANGPT4, CD2AP, BAK1, GRAMD1B, BLOC1S6, SMTNL1, AFF1, NAPA, EMC9, TESC, SECTM1, MR1, GBP2, PSMB10, TMSB10, RUBCNL, PARP9, FAM135A, CCND2, TRIM6, PCED1B, EHMT2, PDCD1LG2, WHRN, TEX2, GBP6, POLB, MAST4, EIF2AK2, CNDP2, GADD45B, IRAK2, SLK, ANGPT1, APOL6, NLRC5, RASGRP3, ARL2, RNF144A, XYLT1, MSRB2, USP42, GRINA, STK3, ASPHD2, ZC3H7B, ANO6, TRIM69, DCST1, IFI30, CPNE5, RHOC, DDX60, VAMP5, TARS1, DHX58, LOXL1, CEP85L, HLA-DRB5, APOL3, HERC6, DDX60L, SRBD1, REC8, STN1, NPC2, ISG20, CLEC5A, SPATS2L, MEAF6, CISH, ZC3HAV1, SCCPDH, SAMD1, STX17, OAS3, IKZF4, C4BPA, RCVRN, APOBEC3D, FCMR, KLHDC7B, IL15RA, IFI35, IL18R1, HLA-DRB1, CXCL8, TYMP, DEXI, PPM1K, STX11, BPNT1, CNTRL, POLR3K, KPTN, KIF24, PSTPIP2, IFIT1, EIF4EBP1, SERPINB6, VPS13C, FAM111A, ATG4C, NOD2, IGSF23, PSMB9, SAMHD1, DOCK4, KIT, LMTK2, IFIT3, FLT1, C3AR1, CIMAP1B, WDFY1, ABTB3, VAT1, SHISA4, TRAFD1, GRIP1, SLC25A36, HELB, SMCO4, FLYWCH1, SCO2, MROH1, SNRNP25, PSME1, OSBPL5, GBP1, ANKRD22, P2RY14, KREMEN1, RIPK2, DTNBP1, SERPINB9, GSDMD, RSPH9, PNKD, IDO1, ERI1, SCRN1, AIM2, CD69, DDX28, CHST13, GBP4, NOL10, XAF1, EPN2, PLSCR2, IGFLR1, TMEM62, FERRY3, TSPAN17, ATR, SMYD3, STOM, CD101, PRR5L, RAB20, IRF1, XRN1, CD74, SEPTIN4, SEPHS2, CMC2, LY6E, APOBEC3G, C19orf12, ALDOC, APOL2, NUB1, SCARF1, USP30, C22orf23, LPCAT2, FANCA, MVB12B, BST2, SERPING1, ZBP1, SPHK1, SIAH2, GBP5, CXCL6, CD7, SYNE3, CFAP410, BIK, SLC43A3, CALHM6, EPSTI1, BATF2, ATF3, GADD45G, RASA3, WDR86, ISG15, FANCL, SLFN5, NRN1, NUP205, BRCA2, NT5C3A, ITPRIPL2, BPI, SH3PXD2A, GBP3, GPR162, DNAJC1, SLC25A28, SOX13, RANGAP1, SPINT1, APOBEC3C, PHACTR1, DRC8, KIAA0930, ETV7, MXI1, NASP, PCGF5, RBCK1, CTSA, MICALL1, FLT3LG, RNF43, IRF9, MVB12A, RIGI, EXOC3L1, HLA-DMA, ADRB2, H2AX, LACTB, ACACB, PLSCR1, LAMP3, PLCB1, CGAS, PSME2, PRRG4, SAMD9L, TLR5, RSAD2, HOMER3, FDXR, TAB1, MATCAP1, GIMAP1, ABHD12, XYLT2, STAMBPL1, AANAT, RMI2, PARP10, TARBP1, PLCB3, RFLNB, STOML1, CTRL, SLAMF7, SOCS1, TFEC, SPNS2, N4BP2L1, VRK2, IFI16, TMEM272, GSTO1, IER5L, IGF2BP3, CNIH4, MRPL44, BTN3A3, BATF, BTLA, DDIAS, CD22, PDK4, APOL1, KBTBD11, IFIH1, TSPAN13, IL12RB1, SNX20, MICB, OAS1, TRAPPC2L, CACNA1E, IFIT2, ICMT, GIMAP2, HERC5, LIMK1, RNASEH2B, OAS2, GLS, MAFF, ECHS1, TRIM5, LLGL2, DRC4, APOBEC3F, NOD1, GSTK1, FADS2, SP140, MAT2A, IRF7, EPG5, HLA-DMB, OLIG1, MOV10, WARS1, ARHGEF4, PIK3AP1, PSMB8, CLMB, FRMD3, FBXO6, REX1BD, DUSP5, ANXA2R, HDAC11, TAP2, TAP1, ATP10D, FRMD4B, RTP4, ACO1, AP1AR, PCK2, ACBD6, IFITM1, SLC26A8, PARP14, CASP7, GCH1, GPR65, UBR1, CD9, MDK, HEATR3, HLA-DQB1, HEBP1, IFI44, ZNF697, CTNNBIP1, C5, ZMYND10, OASL, TIMM10, AGPAT3, TMEM268, CIITA, VWF, TRIM22, TBC1D8, PUS3, CMTR1, ABCC5, CASZ1, PRIMPOL, PDE4B, VPS9D1, CD59, PLAAT4, KDSR, ARMH1, TLDC2, CASP5, RNF213, FAM241A, DTX3L, CCRL2, EEIG2, TIFA, KARS1, ZCCHC2, APOLD1, SELENOI, RHBDF2

Column: pone.0167488.s005.xlsx-s4_neu_d3-Ensembl_Gene_ID; pone.0167488.s005.xlsx-s4_neu_d3-Ensembl_Gene_Name
Genes (122): ECHDC2, GIMAP2, SP140, IFIT3, AIM2, SESTD1, TVP23A, TMEM62, KLHDC7B, GBP3, AGRN, TLDC2, TRIM22, CMPK2, ZNF680, P2RY14, ZSWIM3, PNPT1, APOBEC3D, DDX21, ETV7, RSAD2, PARP12, EVL, TRIM5, DHX58, BST2, GRAMD1B, ZCCHC2, APOL3, SAMHD1, BATF2, TMEM268, CD2AP, GBP1, RHOC, WDR86, SLFN5, RHPN1, SPATS2L, SLFN13, IFIT1, IFI35, FCGR1A, YBX3, LIPA, IFIT5, TTYH2, DDX60, PLSCR1, VAMP5, IFIH1, USP18, PARP14, PLPP6, IFIT2, CYB561, LY6E, GIMAP1, TRIM14, GALM, MT2A, IFITM3, GBP6, CD274, LHFPL2, HERC6, OASL, ZBP1, GCH1, PPM1K, KIAA1958, GBP4, CMTR1, OAS2, LAMP3, XAF1, EXOSC9, LAP3, MOV10, TIMM10, SCARB2, SERPING1, OAS3, MATCAP1, CREB3L2, TFEC, OAS1, GBP5, FRMD3, SAMD9L, STOML1, BTN3A3, CATSPER2, HERC5, ANKRD37, HLA-DRA, SMTNL1, RNF144A, ACO1, EXOC3L1, PCK2, EIF2AK2, TREX1, EPSTI1, RAVER2, RTP4, CLMP, TRIM6, IFI44L, ISG15, IFI44, TRIB2, MX1, SIGLEC1, IFI6, PARP10, TNIK, LPAR6, TSPAN13, MDN1, ZNF496

Column: pone.0167488.s005.xlsx-s4_nkc_d1-Ensembl_Gene_ID
Genes (20): HAPLN3, IFIT3, IRF1, MZB1, MTHFD1L, IFI44L, GBP1, STAT1, CMPK2, CETP, EPAS1, OAS3, TYMP, CIMAP1B, DERL3, ETV7, EPSTI1, CSF1, PARP9, CCR3

Column: pone.0167488.s005.xlsx-s4_nkc_d1-Ensembl_Gene_Name
Genes (19): IFI44L, CCR3, ETV7, MTHFD1L, CETP, EPAS1, PARP9, STAT1, TYMP, EPSTI1, CMPK2, DERL3, GBP1, HAPLN3, IRF1, OAS3, IFIT3, CIMAP1B, CSF1
